Paper: PMC5940770 (part 38 of 49)
Gene lists read by software from the paper's tables and supplementary files (Rummagene). Names were converted to human gene symbols, whatever the organism studied; row order is not kept.

Column: 41598_2018_25357_MOESM4_ESM.xlsx-Pathway_database-Unnamed_580
Caption: we queried the induced DE genes in the MSigDB database32. Nine of the top 1**5**  Supplementary table 5
Genes (49): TRAK1 SIGIRR MMP15 MMP16 SORBS3 TGFB1 MED17 TSPYL2 HVCN1 PRKN MKKS IL17A TNFRSF6B GPR68 TSC22D1 DMD FASTKD4 MLANA MED23 SOCS1 OR51S1 GDE1 TGFBR1 ZNF174 NLRX1 LDOC1 GIT1 OR5T3 NXT1 KCNC1 ZBTB16 MAP3K6 RUVBL1 VIPR2 SNX6 ZRSR2 SSTR5 MRTFB SCG5 MSTN RO60 TGFB2 SLC20A2 NAA16 ENTPD1 ICAM5 HCRT RPS6KA5 MYC

Column: 41598_2018_25357_MOESM4_ESM.xlsx-Pathway_database-Unnamed_581
Caption: we queried the induced DE genes in the MSigDB database32. Nine of the top 1**5**  Supplementary table 5
Genes (47): KCNC3 OR5V1 TBX2 ENTPD4 OR51T1 TGFBRAP1 TRPS1 MMP17 MKNK1 MED26 RREB1 MKX SP1 VLDLR TSC22D3 MAP3K8 MYCN GFRA2 MLNR NOD1 SOD2 TGFBR1 OSMR TRIB1 SLC22A1 IFNAR1 STAMBP LEMD3 MED18 ICAM1 SIN3A SOCS5 PAX1 NACA SCIN MSX1 MMP2 GPR75 TTK HERC1 ZNF175 RXRA ZBTB32 IL20 DMGDH GIT2 TNFRSF8

Column: 41598_2018_25357_MOESM4_ESM.xlsx-Pathway_database-Unnamed_582
Caption: we queried the induced DE genes in the MSigDB database32. Nine of the top 1**5**  Supplementary table 5
Genes (48): TGFBR2 IFNAR2 TGM3 ZNF189 MSX2 SPACA3 RYBP SORBS1 NAP1L1 SLC22A12 OR51V1 GFRA3 MAP3K9 TSC22D1 TTF2 TGIF1 ZBTB38 OR5W2 NOD2 MLF1 MMP20 DMXL2 STAT1 SIRT1 PAX2 P3H4 TBX3 KCNC4 EPB41 MYEF2 XCR1 HERPUD1 MMP24 IL22RA2 TNFRSF9 ICAM2 MKNK2 GJA1 SCN10A MED30 TTN MMD GPRC5A SOX12 RRN3 TRIB2 MED21 OSTC

Column: 41598_2018_25357_MOESM4_ESM.xlsx-Pathway_database-Unnamed_583
Caption: we queried the induced DE genes in the MSigDB database32. Nine of the top 1**5**  Supplementary table 5
Genes (47): MYF5 IFNL1 ICAM3 STAT2 PAFAH1B1 TSC22D3 THRAP3 TWIST1 MTM1 SIRT2 TUBB MPL NPEPPS GGCX RRP9 KMT2A TGM5 OR6A2 MED4 SLC22A13 MED22 GPRC5C XPR1 SOX18 TBX5 IFNGR1 TNFSF15 LGALS3 MMP23B SPDYA TRIM23 PAX3 NAP1L2 GKAP1 SOST MAP4K1 OR52A1 SCN11A S100A11 ZEB1 EPB41L2 TGM2 DNAJA3 KCND3 ZNF197 HINT2 MME

Column: 41598_2018_25357_MOESM4_ESM.xlsx-Pathway_database-Unnamed_584
Caption: we queried the induced DE genes in the MSigDB database32. Nine of the top 1**5**  Supplementary table 5
Genes (47): THG1L SCN1B SIRT4 MPP1 MED6 DNAJB11 MUSK SLC22A14 MMP24 TCEAL1 MAP4K2 STAT3 SAMD4A MMP1 IFNGR2 ZNF202 PCGF6 TNFSF18 ZFHX3 SOX21 MYF6 TIAL1 EPB41L3 TTF2 OR6B1 TWIST2 GRB10 PAX4 KCNE1 MED23 TSC1 MMP11 MMP14 SPHK1 ICAM4 IL3 OR52A5 GGT5 HIP1 GLI1 THRAP3 NR4A1 NAP1L3 RSF1 TUBB4B ZP2 LHX3

Column: 41598_2018_25357_MOESM4_ESM.xlsx-Pathway_database-Unnamed_585
Caption: we queried the induced DE genes in the MSigDB database32. Nine of the top 1**5**  Supplementary table 5
Genes (46): RUNX1 TNP1 IL31RA GLI2 OR6B2 MMP3 UBE2V1 MMP15 SOX30 SIRT5 EPB42 SCN2A SAP18 ICAM5 TCF25 KCNE5 GHR TIMM50 PAX5 GRIA1 MED7 MYO6 NRAS ZNF217 NAP1L4 PCNA THY1 TSG101 SRC SPI1 MYBPC3 HLA-DOB OR52B4 MED26 MMP9 STAT4 DNAJB6 MMP10 SLC22A16 TWIST1 MPP2 LIG1 TIMELESS MAP4K3 ZBTB14 IGF2R

Column: 41598_2018_25357_MOESM4_ESM.xlsx-Pathway_database-Unnamed_586
Caption: we queried the induced DE genes in the MSigDB database32. Nine of the top 1**5**  Supplementary table 5
Genes (47): IFNAR1 KCNE2 OR52B6 SPN ZNF219 RUNX3 MYOD1 UBN1 PAX6 CRIPTO MPP3 GRIA2 TIA1 MMP16 NUP107 LIG3 PFKFB1 MED30 EPC1 HLA-DRA SCN2B MED8 MMP11 SCAP MYEF2 MAP4K4 IGSF1 SLA2 NAT9 TUBD1 DNAJB9 IL4 ZFPM2 SST GLI3 MNT MMP7 TSPAN7 TOB1 STAT5A TLK1 SOX5 OR6B3 TLE1 SLC22A2 GHRHR TWIST2

Column: 41598_2018_25357_MOESM4_ESM.xlsx-Pathway_database-Unnamed_587
Caption: we queried the induced DE genes in the MSigDB database32. Nine of the top 1**5**  Supplementary table 5
Genes (47): SP1 TLK2 SLC22A3 ZNF22 SLC2A4RG EPCAM TUBE1 MPZ UBE2V1 MOBP MED4 STAT5B PBX1 MMP17 SSTR1 ZHX1 IL5 MMP8 OR52D1 LIG4 UBP1 RUVBL1 TLR1 KCNG2 DNAJC1 GHSR OR6C1 MAP4K5 MEFV SCN4A HMGB2 SQSTM1 TOB2 TSPAN8 NUP133 MMP12 GLP1R TERF2 SCRT1 TIAL1 NBN IGSF6 MZF1 MYF5 PFKL GRIA3 IFNAR2

Column: 41598_2018_25357_MOESM4_ESM.xlsx-Pathway_database-Unnamed_588
Caption: we queried the induced DE genes in the MSigDB database32. Nine of the top 1**5**  Supplementary table 5
Genes (46): PBX3 LIMK2 MYF6 STK17A IFNGR1 IL7R GRIA4 TERF2IP EPGN IGSF8 MAPK12 SMAD2 MMP9 MOG SCN4B NUP153 TICAM1 PFKM ZBTB18 SP100 TUBG1 SLC22A4 TM4SF4 MPZL1 UBN1 MED6 MEN1 OR6C2 UBTF HMGCR NAA15 MMP24 SSTR2 DNAJC19 GLP2R KCNH1 MMP13 GIPR TLR3 OR52E2 SSR1 NCF4 ZHX2 RXRA TONSL SEPSECS

Column: 41598_2018_25357_MOESM4_ESM.xlsx-Pathway_database-Unnamed_589
Caption: we queried the induced DE genes in the MSigDB database32. Nine of the top 1**5**  Supplementary table 5
Genes (47): HMGCS2 GLRA1 MAPK15 KCNH2 IL10RB PBX4 SSTR3 ZNF239 MFN2 TUBGCP2 GJA1 DNAJC3 MYH11 TM4SF5 OR6C3 RYBP SMAD3 MPPED2 MOB1B SET SST IFNGR2 MED7 NCOA6 UHRF1 ZHX3 TLR4 EPHA1 MRC1 TSSK2 SCN5A UBP1 OR52E4 MMP14 TGFB1 GRID2 ILF2 NAA16 MPL TP53 TICAM2 NUP155 SLC22A5 STK17B LMNB1 PGGT1B SP2

Column: 41598_2018_25357_MOESM4_ESM.xlsx-Pathway_database-Unnamed_590
Caption: we queried the induced DE genes in the MSigDB database32. Nine of the top 1**5**  Supplementary table 5
Genes (47): GLRA2 TSSK3 MED8 MID1 SMAD4 DNASE2 IL11RA SSTR3 TIMP1 MOGS EPHA2 GJA4 TUBGCP3 UBTF SAP18 USF1 OR52E6 TP53BP2 TLR6 GRIK1 ZMIZ2 IGF2R MPP1 NUP188 MRAS MYH3 MMP15 SFTPD ZNF256 TNK1 ILF3 PCDH1 KCNH4 TGFB1I1 MAPK3 MS4A1 SCN7A SSTR4 LMO1 PHF12 NCR1 SP3 SLC22A6 NAE1 HMOX1 STK3 OR6C4

Column: 41598_2018_25357_MOESM4_ESM.xlsx-Pathway_database-Unnamed_591
Caption: we queried the induced DE genes in the MSigDB database32. Nine of the top 1**5**  Supplementary table 5
Genes (46): TNK2 NUP205 NANOG IL12RB1 KCNJ1 MT-ND1 MSI1 STAMBP GRIK2 SP4 GJA8 UHRF1 ILK TP53I11 SSTR5 TGFB2 MAPK4 TUBGCP4 UTF1 DNER PCDH18 IGSF1 MYH6 TLR7 MPP2 SMARCA1 STK38 MIS12 SHH HOOK3 PHF21A OR52E8 GLRB EPHA3 MPDU1 SLC22A7 ZMYND11 SCN9A ZNF263 OR6F1 TSSK4 MMP2 TIPIN LMO4 MEFV MS4A2

Column: 41598_2018_25357_MOESM4_ESM.xlsx-Pathway_database-Unnamed_592
Caption: we queried the induced DE genes in the MSigDB database32. Nine of the top 1**5**  Supplementary table 5
Genes (47): SIGIRR TUBGCP5 GMFB STK38L MYH7 NIFK TGFBI HPGD SCNN1A MPP3 STIM1 MAPK6 DNM1L TNKS SPI1 MEN1 KCNJ10 NDUFA1 IL12RB2 ZNF274 GJB1 TLR8 LMO7 MSR1 MSL3 GRIK3 MMP20 SLC22A8 USF1 ZNF136 SARS2 TSSK6 TP63 STC1 PCDHA1 TLR1 NAP1L1 ING2 NUP210 PHKA2 MRPL10 IGSF6 SMARCA2 OR6K2 OR52H1 VEZF1 EPHA4

Column: 41598_2018_25357_MOESM4_ESM.xlsx-Pathway_database-Unnamed_593
Caption: we queried the induced DE genes in the MSigDB database32. Nine of the top 1**5**  Supplementary table 5
Genes (46): NUP214 EPHA5 STK4 MFN2 GJB2 GRIK4 MRPL23 CIAO3 MMP23B VHL TP53RK TUBGCP6 MYH9 UTF1 ZNF143 TTN NDUFA13 TGIF1 ING4 SPIB IGSF8 OR52I1 DNMT3A MSTN TPT1 SMARCA5 MST1R HPS1 LMX1B PCDHA10 MAPK8 TLR9 IL13RA1 STC2 GMIP STK17A SLC23A1 SCNN1B SIN3A PIGA KCNJ11 ZNF35 OR6K3 MPZ TLR2 SCAF11

Column: 41598_2018_25357_MOESM4_ESM.xlsx-Pathway_database-Unnamed_594
Caption: we queried the induced DE genes in the MSigDB database32. Nine of the top 1**5**  Supplementary table 5
Genes (46): OR52I2 MSX1 SLC23A2 SIRT1 SCNN1D STMN1 PCDHA11 ZNF146 DNMT3L STUB1 MRPL3 VEZF1 TWF1 TMF1 TUSC3 EPHA8 SMARCAD1 IL10RB IL15 MORF4L2 OR6K6 PIGK ZNF350 ING5 GML MMP24 VPS4B MTNR1A SCAP KCNJ14 TRAT1 MID1 NASP MAPK8IP2 STK17B THY1 HPS4 MYL6 TLR3 MPZL1 GJD3 SQSTM1 GRIN1 TPST1 NDUFA2 NUP35

Column: 41598_2018_25357_MOESM4_ESM.xlsx-Pathway_database-Unnamed_595
Caption: we queried the induced DE genes in the MSigDB database32. Nine of the top 1**5**  Supplementary table 5
Genes (46): KCNJ15 ZNF148 VPS72 TLR4 MMP3 ZNF367 MSX2 MTNR1B GNA11 TPST2 PCDHA2 UBE2I SCRT1 INHBA SMARCAL1 NBN MYO18A NUP37 STYXL1 MAPKAPK2 TAAR1 GRIN2A HS3ST1 TRIAP1 IL17RB PIGS STK3 SCNN1G OR52J3 NDUFA6 SRCAP GLE1 MIS12 DNPEP SLC25A1 TNF EPHB1 TWF1 VHL MRC1 MYL6B IL11RA OR6M1 SIRT2 MPG MRPL41

Column: 41598_2018_25357_MOESM4_ESM.xlsx-Pathway_database-Unnamed_596
Caption: we queried the induced DE genes in the MSigDB database32. Nine of the top 1**5**  Supplementary table 5
Genes (47): KCNJ2 OR6N1 IL1R1 INS ZNF395 GLG1 SREBF1 PIGT TPTE TLR6 MS4A1 GRIN2B TXK MUC1 MPHOSPH10 NDUFA9 HSCB TAAR6 SCRN1 PCDHA3 XRCC6 SLC25A10 NCBP1 VPS4B MYLIP SMARCB1 SIRT4 TNFRSF1A LPIN1 MMP7 DOCK1 GNA12 IL12RB1 MTM1 UBTF MRPL51 TIMELESS STK4 OR52K1 SETX NIFK TRIM27 EPHB2 ZNF157 NUP43 MAPRE1 TAB1

Column: 41598_2018_25357_MOESM4_ESM.xlsx-Pathway_database-Unnamed_597
Caption: we queried the induced DE genes in the MSigDB database32. Nine of the top 1**5**  Supplementary table 5
Genes (46): TLR7 YBX1 TAAR8 SMARCC1 LRCH4 TAB2 EPHB3 ZNF174 NCBP2 SREBF2 MUC4 OR6N2 NDUFAB1 TRAF6 TNFRSF8 VPS72 PIGU SIRT5 IL12RB2 ZNF43 GNA13 MS4A2 DOLPP1 SCTR GRIN2C INSR KCNJ3 SLC25A11 GLP1R MUSK MAPT IL1RAP SF1 NUP50 MRPL52 MPV17 OR52K2 TSC1 UPF1 MMP8 HSD17B10 TIMP1 STUB1 PCDHA4 TYK2 MYO16

Column: 41598_2018_25357_MOESM4_ESM.xlsx-Pathway_database-Unnamed_598
Caption: we queried the induced DE genes in the MSigDB database32. Nine of the top 1**5**  Supplementary table 5
Genes (47): SMARCC2 INTS1 TIPIN NUP54 LRPPRC XRCC6 UBA3 MORF4L2 PIGY GLP2R PCDHA5 SEC22A NCOA6 MXD1 TLR8 MARK1 MMP9 IL36R KCNJ4 HSD17B14 MSR1 EPHB4 DOP1A GNA14 MRE11 SLC25A12 TNP1 UPP2 SF3A1 GRM1 NDUFB6 ZNF45 OR52L1 TRAF7 SLA2 SUPT4H1 OR6Q1 STAT1 TSPYL2 YBX2 MRPL55 TAAR9 IL13RA1 TACR1 MUSK ZNF177 MYOC

Column: 41598_2018_25357_MOESM4_ESM.xlsx-Pathway_database-Unnamed_599
Caption: we queried the induced DE genes in the MSigDB database32. Nine of the top 1**5**  Supplementary table 5
Genes (47): NUP62 GRM2 MYBPC3 NDUFS1 MPG SF3A2 GNA15 TP53 MYH9 NCOR1 USH1C MRPS24 KCNJ5 SLC2A4RG PIK3R1 EPOR TLR9 ZNF189 HSD17B2 PCDHA6 TAOK2 SLC25A13 STAT2 SUPT5H MRPL10 YBX1 SMARCD1 SEC22B DOP1B YY1 TRAK1 OR52M1 ZNF638 OR6S1 TLE1 TAC3 MOB1B TWIST1 LSM1 IL15 MYOD1 GLRA1 IL27RA UBA52 MST1R MARK2 INTS10

Column: 41598_2018_25357_MOESM4_ESM.xlsx-Pathway_database-Unnamed_600
Caption: we queried the induced DE genes in the MSigDB database32. Nine of the top 1**5**  Supplementary table 5
Genes (46): MYOZ1 TM4SF4 INTS12 TP63 SMARCD2 NDUFS2 PCDHA7 NDUFA13 YBX2 HSD17B4 NUP85 MOGS SEC22C GNAI2 TWIST2 DPH3 MRPS7 SF3A3 TRIB1 KCNJ6 SLC25A14 MPHOSPH10 ZBTB16 TAOK3 GRM3 TAB2 MARK4 NCF4 GML PITX2 MTNR1A TACR1 ZNF202 USH1G IL17RB ZNF7 STAT3 UBB EPS15 IFNLR1 MRPL12 OR6T1 SMAD2 TMED4 OR52N1 LSM3

Column: 41598_2018_25357_MOESM4_ESM.xlsx-Pathway_database-Unnamed_601
Caption: we queried the induced DE genes in the MSigDB database32. Nine of the top 1**5**  Supplementary table 5
Genes (46): UTP18 IL1R1 TAX1BP3 ZBTB32 NCKAP1L NUP88 MTNR1B ERBIN SMARCD3 GRM4 UBE2C PCDHA8 SF3B2 LSM4 YY1 GNA14 MPV17 TRIB2 STK36 IFNL1 MYEF2 KCNJ8 DPM1 HSD3B1 PMF1 MARS2 TACR2 SMAD3 GNAI3 SEC23A TXNDC5 MPDU1 TP73 MRPL19 NDUFS1 NDUFS3 INTS2 TAF8 OR6V1 MSRA SLC25A15 OR52N2 TMEM101 TMPRSS6 ZBTB18 ZNF85

Column: 41598_2018_25357_MOESM4_ESM.xlsx-Pathway_database-Unnamed_602
Caption: we queried the induced DE genes in the MSigDB database32. Nine of the top 1**5**  Supplementary table 5
Genes (47): UTP20 TACR3 ZNF24 HSD3B2 NEUROD2 SMAD4 TRIM23 IL1RAP MRPL23 NDUFS4 NAB2 TMSB4Y TBK1 MYF5 GNAI1 MUC1 GRM5 ZBTB38 OR52N4 NUP93 SMARCE1 IL2RB MSRB2 ERBB3 UBP1 POLA1 OR6X1 SUB1 NCR2 DPM2 GNAL PCDHAC1 SEC23B TAOK2 ZRANB2 SLC25A17 KCNK1 TRAK1 SF3B3 MRE11 LSM5 UBE2D1 INTS3 MRPL10 TMEM9B MAST1 ZBTB16

Column: 41598_2018_25357_MOESM4_ESM.xlsx-Pathway_database-Unnamed_603
Caption: we queried the induced DE genes in the MSigDB database32. Nine of the top 1**5**  Supplementary table 5
Genes (47): NEUROG1 TSC1 MRPL32 TAOK3 MSRB3 SEC23IP TACSTD2 GRM6 GNAQ TBL3 TMX1 SMG5 GNAS NDUFS7 OR6Y1 SMARCA1 DPM3 OR52N5 MUC4 POLR1C MRPL10 KCNK3 IL36R ZEB1 MRPL23 ZBTB32 SF3B4 LSM6 IL2RG HSP90B1 ERBB4 SLC25A22 INTS4 PCDHAC2 SUDS3 UBE2E1 MYF6 ZNF254 TNFRSF10B MAST2 NAGLU NCR3 UTP3 ZW10 TRAPPC2 UHMK1 NUP58

Column: 41598_2018_25357_MOESM4_ESM.xlsx-Pathway_database-Unnamed_604
Caption: we queried the induced DE genes in the MSigDB database32. Nine of the top 1**5**  Supplementary table 5
Genes (46): SMG6 PCDHB10 TNFRSF11A GNAS OR7A10 MTERF1 ZFHX3 SUFU ERC1 IL4R ZNF263 KCNK5 TARBP2 HSPA1B IL27RA TRERF1 MUSK ZBTB38 CRIPTO LYAR OR52R1 GNRHR SMARCA2 NUP42 SEC24B NCSTN SLC25A3 GRM7 NDUFS8 MRPL12 UIMC1 UTRN TSG101 MATK NAIP MRPL40 NF2 DSE MRPL3 INTS5 UBE2E2 SFPQ POLR2A TAS2R1 MYH11 TNF

Column: 41598_2018_25357_MOESM4_ESM.xlsx-Pathway_database-Unnamed_605
Caption: we queried the induced DE genes in the MSigDB database32. Nine of the top 1**5**  Supplementary table 5
Genes (45): SLC25A4 NASP SFSWAP MRPL41 SMG7 LYN KCNK6 TRIM22 TSPAN7 MATN1 HSPA9 ZEB1 GRM8 TNFAIP3 GOLGA3 PCDHB11 TAX1BP3 IL5RA ZBTB14 SMARCA5 NFAM1 TFG MRPL19 TNFRSF1A MYH3 IFNLR1 UXT OAS1 DST MYH9 TBC1D8 INTS6 POLR2B GNAZ ERC2 NDUFV1 NEO1 ZNF274 SEC62 MTIF2 UBE2N SUMO1 OR52W1 UMOD OR7A17

Column: 41598_2018_25357_MOESM4_ESM.xlsx-Pathway_database-Unnamed_606
Caption: we queried the induced DE genes in the MSigDB database32. Nine of the top 1**5**  Supplementary table 5
Genes (46): ZFHX3 POLR2D GRPR HSPB2 DTNBP1 MRPL23 KCNMA1 MRPL51 NEFL SHOX OAS2 OR7A5 VASP ZFPM2 SLC25A5 IL6R GOLGA5 MYH6 IFNL1 UBE2V1 GNB1 SMARCAD1 SEC63 USH2A SNAI2 OR56A1 NCF4 EREG MRPL42 TBK1 ZNF281 TNFAIP8 NAT8 PCDHB12 NFAT5 MAZ TNFRSF25 MTIF3 TRIM27 TSPAN8 SUPT16H NEU3 MAD2L1BP INTS7 TBL3 TGFA

Column: 41598_2018_25357_MOESM4_ESM.xlsx-Pathway_database-Unnamed_607
Caption: we queried the induced DE genes in the MSigDB database32. Nine of the top 1**5**  Supplementary table 5
Genes (45): TRIM28 GNB2 MYH7 NGFR MAFA NFKB2 TBXA2R THRAP3 IL6ST INTS8 MBL2 NCKAP1L SLC26A2 UTP20 SIN3A UBE2V2 NFATC1 DTX1 MTMR3 MRPL32 POLR2E ZBTB14 MRPL52 VCX SELENOS TNFRSF8 TNFRSF10D HSPD1 GOLGB1 OR7C1 NCKAP1 ERLIN1 KCNMB2 FASTKD4 ZNF282 IL2RB OR56A3 PCDHB13 SNF8 SUPT3H SMARCAL1 OAS3 ZHX1 MRPL51 GUCY2D

Column: 41598_2018_25357_MOESM4_ESM.xlsx-Pathway_database-Unnamed_608
Caption: we queried the induced DE genes in the MSigDB database32. Nine of the top 1**5**  Supplementary table 5
Genes (45): MRPL52 TRNAU1AP MBTPS1 OR7C2 MYO18A NUCLEOLIN MRPL55 CRIPTO NFATC2 KCNMB3 MAFB GUCY2F MRPL40 MTMR7 SLC26A3 SUPT4H1 UBE3C ZHX2 OASL HSPE1 VCL NFYA TSSK2 IL9R INTS9 NCR2 TNFRSF18 ERLIN2 GOLIM4 OR56A4 GNB3 NINJ2 ZNF345 SNW1 DUSP10 SMARCB1 ZFPM2 SIRT1 VCX3A MYH9 POLR2J TBX2 TNFRSF9 IL2RG PCDHB14

Column: 41598_2018_25357_MOESM4_ESM.xlsx-Pathway_database-Unnamed_609
Caption: we queried the induced DE genes in the MSigDB database32. Nine of the top 1**5**  Supplementary table 5
Genes (46): MCRS1 IP6K3 SLC26A4 INSR UBE4B NFYB MRPL55 TNFRSF6B KCNMB4 ZHX1 HTRA2 GYPA OR56B1 TNFSF10 NCR3 OR7D2 SMARCC1 GOLM1 MYL6 ERMAP ZHX3 DUSP16 ZNF35 TSC1 NFATC3 IL4R NKG7 GNG10 TICAM1 PCDHB15 TDP2 VCX3B POLR2L SUPT5H MAGEC2 NCOA4 MRPL41 SERGEF VDR MRPS24 MTRF1 SNX6 TBX3 ORAI1 TSSK3 SIRT4

Column: 41598_2018_25357_MOESM4_ESM.xlsx-Pathway_database-Unnamed_610
Caption: we queried the induced DE genes in the MSigDB database32. Nine of the top 1**5**  Supplementary table 5
Genes (46): MYH9 DUSP21 VILL ZNF350 IL5RA ERN1 NFYC SMARCC2 MRPS10 OR7D4 UBL4A SOCS1 GOSR1 IPO5 HTT TADA2A TICAM2 OR56B4 MRPL42 IRAK2 KCNN1 SIRT5 TSSK4 MDM2 POLR3C NCSTN TSC22D3 TEK MAGEE1 OSBPL1A NCOA6 SLC27A4 NLGN1 VEGFA MRPS7 PCDHB16 MYL6B NFATC4 GYPB TNFSF12 SERINC1 ZMIZ2 TBX5 ZHX2 GNG11 TNFRSF8

Column: 41598_2018_25357_MOESM4_ESM.xlsx-Pathway_database-Unnamed_611
Caption: we queried the induced DE genes in the MSigDB database32. Nine of the top 1**5**  Supplementary table 5
Genes (44): NEO1 OR5A1 NFE2 SLC28A1 VHL NMBR NHP2 ZHX3 IL6R DUSP6 TNFRSF9 TGFA TNFSF13 ZNF354A ZMYND11 ERP44 POLR3G SOD1 MYLIP UBQLN3 VIM TADA3 TCF3 TSSK6 MALT1 SKIL IPO7 GYPC MRPS11 GNG12 SFTPD SMARCD1 HYAL2 NDP KCNN3 OTUD5 GP1BA MDM4 TSSK4 OR7G1 IRAK3 MRPL51 TLK1 MSRA

Column: 41598_2018_25357_MOESM4_ESM.xlsx-Pathway_database-Unnamed_612
Caption: we queried the induced DE genes in the MSigDB database32. Nine of the top 1**5**  Supplementary table 5
Genes (46): SLA2 KCNN4 MYO16 OR7G2 TAF1A ZNF136 TGFB1 GP5 ZNF367 ZMIZ2 IL6ST ITGA1 MERTK TCF4 SMARCD2 MAML1 HYOU1 MYLK WAS GNG3 SLC28A2 POLR3H TWIST1 GYPE NKX2-5 TNFSF13B TNFSF15 TLK2 DUSP8 NEU3 VPS72 MSRB2 NMUR1 MRPS12 TTN P2RX7 PCDHB2 IRF1 EVI2B NFE2L1 SGK1 SOD2 OR5A2 MRPL52 UCHL1 NDUFS4

Column: 41598_2018_25357_MOESM4_ESM.xlsx-Pathway_database-Unnamed_613
Caption: we queried the induced DE genes in the MSigDB database32. Nine of the top 1**5**  Supplementary table 5
Genes (46): TNFSF18 METAP1 TUSC3 NFE2L2 TGFBR1 MAML2 SH3BP4 TWIST2 MYOD1 MRPL55 TNFSF14 TCIRG1 EVL MYO3A TAF1C GP6 SMARCD3 DUSP9 IL9R SLBP NOTCH2 ICA1 NOC4L VWC2 GNG4 ZMYND11 GZMA ITGA10 SLC29A1 NGFR SOX12 PAG1 POLR3K WASF1 UHMK1 MSRB3 ZNF143 IRF2 OR7G3 NDUFV2 MRPS15 OR5AC2 TLR6 ZNF396 KCNQ1 PCDHB3

Column: 41598_2018_25357_MOESM4_ESM.xlsx-Pathway_database-Unnamed_614
Caption: we queried the induced DE genes in the MSigDB database32. Nine of the top 1**5**  Supplementary table 5
Genes (46): NFE2L3 ITGA11 UHRF2 KCNQ2 OR5AK2 DUT ZNF423 CRIPTO TGFBR3 PCDHB4 PAK1 GNG7 NOD2 TAF1L SLC29A2 TMED4 WARS1 MYOD1 EXT1 TNIP1 SOX18 METAP1D NOTCH3 SLC2A4RG GZMB PPARGC1A ZNF136 MRPS10 NEDD8 UBB TWF1 ZNF146 SHROOM2 MYOZ1 INSR MAML3 NINJ2 GP9 IRF3 OR8A1 MTERF1 MRPS16 WASF2 SMARCE1 ICMT TNFSF4

Column: 41598_2018_25357_MOESM4_ESM.xlsx-Pathway_database-Unnamed_615
Caption: we queried the induced DE genes in the MSigDB database32. Nine of the top 1**5**  Supplementary table 5
Genes (45): UBE2N NOL6 NOTCH4 HAS1 TGFBRAP1 IRF7 NFIC NELL1 SOX21 KCNQ3 SLC11A2 WWP1 MRPS18A IPO5 ITGA2 NAA10 GPA33 PPARGC1B ZNF45 SLC2A1 EXT2 TNFSF8 TXK GNL1 MAP1S ZNF148 NKG7 OR8B12 ZNF143 OR5AN1 SLU7 DVL1 PAK2 TFAP2B MRPS11 TNNI3 SMG5 TMEM101 METAP2 PCDHB5 IDE MTIF2 WASL TAF2 ULK1

Column: 41598_2018_25357_MOESM4_ESM.xlsx-Pathway_database-Unnamed_616
Caption: we queried the induced DE genes in the MSigDB database32. Nine of the top 1**5**  Supplementary table 5
Genes (46): WBP2NL KCNQ5 TNK2 UBE2V1 ZNF146 SMG6 IRF8 SLC2A2 PPP1R9B THY1 DVL2 SMAD2 XIAP EZR USP25 ZNF157 NLGN1 TMEM9B SOX30 PANX1 ZNF593 HAS2 OR8B3 MEX3B GPAA1 TAF5 GNRH1 SLC13A4 MRPS18C NOP10 MAP2K7 NAA15 NFIL3 MRPS12 NAB2 OR5AP2 ITGA3 IDH1 TNP1 TFG NPC1 TYK2 NEURL1 MTIF3 IPO7 PCDHB6

Column: 41598_2018_25357_MOESM4_ESM.xlsx-Pathway_database-Unnamed_617
Caption: we queried the induced DE genes in the MSigDB database32. Nine of the top 1**5**  Supplementary table 5
Genes (46): IDH2 TOP2A NPFFR2 TNFRSF10B OR5AR1 NMBR F11R TNFAIP3 SMAD3 UBN1 OR8B4 YAF2 WIPF1 ZNF74 PCDHB9 MRPS21 MGAT4A IRF9 ITGA5 ITGA1 NPAS2 DYNC1I1 TOB1 MRPS15 PPP2CA NEUROD2 MTMR3 TGFA USP33 SMG7 SLC14A1 PRKN NAA16 NFIX MAPK14 ZNF174 GNRH2 KCNS1 SP1 HAS3 ZNF148 SLC2A3 TAF5L GPC1 NAGLU UBA3

Column: 41598_2018_25357_MOESM4_ESM.xlsx-Pathway_database-Unnamed_618
Caption: we queried the induced DE genes in the MSigDB database32. Nine of the top 1**5**  Supplementary table 5
Genes (46): WRN SMAD4 YRDC OR5AS1 TGFB1 TAF6L ZNF157 ZNF76 ITGA10 ZNF177 GNRHR DYNC2H1 NAA50 MGAT4B HBEGF TNFRSF13B NEUROG1 GPC3 F2R SLC14A2 TNFRSF10B UBP1 PCP4 ISG15 NPR3 PPP2CB NAIP UBA52 MRPS22 SLC2A4 MAPKAPK2 SP100 MTMR7 TP53 NPHS1 TOB2 IDH3B NFKB1 MRPS16 KDR USP7 NMUR1 SNAI2 ITGA8 OR8B8 PCBP2

Column: 41598_2018_25357_MOESM4_ESM.xlsx-Pathway_database-Unnamed_619
Caption: we queried the induced DE genes in the MSigDB database32. Nine of the top 1**5**  Supplementary table 5
Genes (46): SP2 TNFRSF1A XRCC4 TGFB2 NFKB2 NANOG NEUROG3 ZNHIT3 GOLT1B F2RL1 UBTF MTRF1 MRPS18A ZNF174 DYNLL1 SLC16A1 PPP2R1A ITGA11 MAPKAPK3 ISG20 ITGA9 PCSK9 UST IDI1 OR5AU1 TP53BP2 YWHAH MRPS24 PDCD1 TONSL ZNF189 GPC4 OR8D1 NPHS2 TNFRSF14 TAF8 NACA UBB NOTCH2 NR0B1 HCAR3 KEL SNF8 SMARCA1 SLC2A5 OGA

Column: 41598_2018_25357_MOESM4_ESM.xlsx-Pathway_database-Unnamed_620
Caption: we queried the induced DE genes in the MSigDB database32. Nine of the top 1**5**  Supplementary table 5
Genes (45): NAE1 MYH9 SNW1 TNFRSF1A TP63 TGFBR1 KIR2DL1 TNFSF10 MID1IP1 MRPS28 UBE2C GPC5 XRN2 ITGB2 PDCD1LG2 NPY1R MRPS18C SLC2A8 ITGA2 SP3 DYNLRB1 SMARCA2 NFKBIB OR5B12 GP1BA NF1 PDGFC YWHAZ PPP2R2A TP53 IDS NOTCH3 ITGAD ZNF177 NASP HCN2 MAT2B OR8D2 SLC16A10 NR6A1 F2RL2 VCPIP1 UHRF1 TAF9 ZNF202

Column: 41598_2018_25357_MOESM4_ESM.xlsx-Pathway_database-Unnamed_621
Caption: we queried the induced DE genes in the MSigDB database32. Nine of the top 1**5**  Supplementary table 5
Genes (45): SNX6 MATR3 SP4 SLC16A2 NAT8 VHL ITGAE IFI30 ZBTB18 GP6 MRPS21 TP73 PDPN MINK1 MAP3K20 TP53BP2 UBE2D1 DYRK2 TNFRSF25 TARBP1 ZNF189 HCRTR1 MYLIP NAGPA UIMC1 PPP2R3A PDIA3 OR5B17 NPY2R NFRKB TGFBR2 NF2 ITGA3 SMARCA5 TNFSF14 F2RL3 OR8D4 ZBED1 KIR2DL3 ITLN1 GPC6 SLC30A5 NOTCH4 MRPS35 NSL1

Column: 41598_2018_25357_MOESM4_ESM.xlsx-Pathway_database-Unnamed_622
Caption: we queried the induced DE genes in the MSigDB database32. Nine of the top 1**5**  Supplementary table 5
Genes (44): TNFSF15 NAPSA ITGA5 SOCS1 ZBTB16 NPC1 PDPK1 GPER1 KIR2DL4 MRPS22 UBE2E1 ITGAM DZIP1 NFAM1 ZMIZ2 PDX1 TP53I11 ZNF254 SLC31A1 NFX1 TARBP2 IFI6 UPF1 MBD4 MYLK NPY5R KGD4 ZNF202 MIPEP HCRTR2 VRK1 OR8H1 TP63 TGM2 SPI1 F3 NUFIP1 TPD52L1 OR5B2 SLC16A3 IVL PPP2R3B NCKAP1 SMARCAL1

Column: 41598_2018_25357_MOESM4_ESM.xlsx-Pathway_database-Unnamed_623
Caption: we queried the induced DE genes in the MSigDB database32. Nine of the top 1**5**  Supplementary table 5
Genes (42): MBNL1 ZBTB17 SLC16A4 IRAG1 ITGAX SPIB TP63 NUCLEOLIN CMKLR2 SOD1 IFNGR2 TRAF6 OR8H2 DZIP1L ZBTB18 FADS2 TARDBP SMARCB1 HDAC11 KIR2DS3 MRPS24 GPNMB NPFFR2 PTPA NFE2L1 OR5B3 ITGA8 ZNF263 MIS12 MYO3A NFYA UBE2E2 UTF1 PF4 NUFIP2 SLC31A2 IVNS1ABP THRAP3 PELI1 TNIK VRK2 TPP1

Column: 41598_2018_25357_MOESM4_ESM.xlsx-Pathway_database-Unnamed_624
Caption: we queried the induced DE genes in the MSigDB database32. Nine of the top 1**5**  Supplementary table 5
Genes (45): MSH2 ITGA9 MCM10 ZNF254 TRAT1 UBE2N NSD3 KIR2DS4 SPN TBP TPT1 TNK2 NFYB ZPR1 NCOA4 NPHS1 DZIP3 SLC16A5 MKKS ITGB3 SOD2 NHEJ1 IGF2R SLC33A1 CMKLR2 NRXN1 OR5C1 ZBTB32 OR8H3 JAK2 HDLBP PPP3CB ZNF274 MRPS28 THY1 NCK1 MYOD1 NUP107 GPR12 VDR PELI2 SMARCC1 TPPP PHGDH FAM156A

Column: 41598_2018_25357_MOESM4_ESM.xlsx-Pathway_database-Unnamed_625
Caption: we queried the induced DE genes in the MSigDB database32. Nine of the top 1**5**  Supplementary table 5
Genes (45): NFYC TRHR NCK2 SMARCC2 VEZF1 ZEB1 SLC16A6 NUP133 TIA1 ADGRF1 ADGRA1 OR5D13 PELI3 PRDX3 MKNK1 UBE2V1 ITGAD HFE ZNF274 NCOA6 JAK3 TRADD SQSTM1 OR8I2 EBP SOX12 TBX10 NPHS2 IKBIP MCM2 NAA10 SLC34A1 TOP2A MSH3 NHLH1 ZNF263 TRAT1 PHOX2B NRXN3 LRATD2 WNK1 KIR3DL2 MRPS35 ZNF281 ITGB4

Column: 41598_2018_25357_MOESM4_ESM.xlsx-Pathway_database-Unnamed_626
Caption: we queried the induced DE genes in the MSigDB database32. Nine of the top 1**5**  Supplementary table 5
Genes (44): NAA15 ITGB6 MKNK2 OR5D14 NHLH2 JAZF1 KGD4 SLC34A2 TRIO NDP WNK2 FASLG IKBKG ECE2 SOX18 ZNF274 SRCAP NUP153 GPR143 PHLPP1 NPY1R NCSTN HLA-DOA PRKACB NHEJ1 SMARCD1 TIAL1 SLC16A7 UBE2V2 MCM3 PHYH MSH6 KL NOAZFP TRAF3 OR8J1 TBX19 ZNF282 ITGAE TRIAP1 VHL NTRK1 TP53 ZBTB14

Column: 41598_2018_25357_MOESM4_ESM.xlsx-Pathway_database-Unnamed_627
Caption: we queried the induced DE genes in the MSigDB database32. Nine of the top 1**5**  Supplementary table 5
Genes (45): KMT2A IRAG1 NAA16 NTRK2 MCM3AP NINJ1 VPS4B PRKCI PICK1 PIAS1 NDST1 ITGAM SMARCD2 MSTO1 TRIM27 SOX21 SLC16A8 JMJD1C FCAR ITGB7 ECH1 NHP2 NDUFS4 ZNF281 ZHX1 TRPV1 UBE3C NUP160 TBX2 HLA-DRA SREBF1 OR5D16 SLC34A3 ZNF345 NPY2R WNK3 ADGRG4 KLRC1 OR8J3 GPR15 TP73 IL15 TICAM1 ZNF346 TRAF3IP2

Column: 41598_2018_25357_MOESM4_ESM.xlsx-Pathway_database-Unnamed_628
Caption: we queried the induced DE genes in the MSigDB database32. Nine of the top 1**5**  Supplementary table 5
Genes (45): NPY5R TRAF5 UBE4B NINJ2 TICAM2 OR5D18 IMMT HLA-DRB4 NKRF ITGAX NUP214 FCER1A TBX21 MTX2 PIK3AP1 TSC1 JMY NTRK3 ZNF282 VPS72 SLC17A1 KLRC2 TPD52L1 ADGRF3 MCM5 WNK4 PITPNM1 ITGB8 ZHX2 SMARCD3 SREBF2 ZNF35 ZNF43 ECHS1 GPR17 NDUFV2 OR8K1 MSH2 SLC35A1 NAA50 NDUFA13 PSEN1 MME TRPV4 SOX30

Column: 41598_2018_25357_MOESM4_ESM.xlsx-Pathway_database-Unnamed_629
Caption: we queried the induced DE genes in the MSigDB database32. Nine of the top 1**5**  Supplementary table 5
Genes (43): GPR173 TRAF6 KLRF1 INPP5K NDUFS4 NTSR1 SMARCE1 MCM7 ITGB3 ZHX3 NUP50 PSEN2 OR5F1 HLA-DRB5 MYBBP1A SLC35A2 TIMP1 TSHB ZNF506 ZNF350 NKX2-2 OR8K3 ADGRG5 NELL1 MSH3 FCER1G NKX2-5 SP1 UBL4A TSPYL2 JUNB WWP1 ECI2 ITPR1 PITX2 SLC17A2 TBX22 PIK3C3 SRPK1 NACA ZNF345 TRADD MMP1

Column: 41598_2018_25357_MOESM4_ESM.xlsx-Pathway_database-Unnamed_630
Caption: we queried the induced DE genes in the MSigDB database32. Nine of the top 1**5**  Supplementary table 5
Genes (45): MYCN UBQLN3 MCRS1 ECSIT ZNF354A FCER2 MMP10 NDUFS5 ADGRF4 ISCU NKX2-6 SMG1 MSH6 XRCC6 SLC17A3 NAE1 JUND SRSF10 ZW10 PSMC2 TBX3 SLC35A3 NEURL1 HNRNPM NRXN1 IZUMO1 ZNF35 OR8K5 PITX3 GPR176 ITGB4 NUP54 TRAF2 TSHR NKX2-8 OR5H2 WWP2 NTSR2 SP100 KLRK1 TRAF7 ZMYND11 PIK3CA TIPIN TWIST1

Column: 41598_2018_25357_MOESM4_ESM.xlsx-Pathway_database-Unnamed_631
Caption: we queried the induced DE genes in the MSigDB database32. Nine of the top 1**5**  Supplementary table 5
Genes (45): NAGPA NKX6-1 NDUFS7 NEUROD2 MDC1 FCGR3A ZNF367 NUP62 ZWILCH MSTO1 NUMB NKX3-2 TRAIP TBX5 ISOC1 KALRN ZNF136 NRXN3 OR5H6 JAG2 HOMER1 MYH10 SP2 UBE2N PIK3CB YES1 SRSF12 GPR183 ZNF350 EDC4 TLR1 SLC17A4 TWIST2 SMG5 YAF2 SLC35B2 MMP11 ITGB6 KTN1 TRAF3IP2 OR8S1 ADGRF5 UCHL1 PKD2 PSMC3

Column: 41598_2018_25357_MOESM4_ESM.xlsx-Pathway_database-Unnamed_632
Caption: we queried the induced DE genes in the MSigDB database32. Nine of the top 1**5**  Supplementary table 5
Genes (45): GPR19 STAT2 FDFT1 ZNF148 MYH6 SLC35B4 MDFI EDEM1 ITGB7 SP3 SLC17A5 IST1 OLR1 ZWINT OR8U1 NLGN1 NTNG1 PLAC1 ZNF396 YBX2 TCEAL1 OR5I1 NLRC3 NUP88 KARS1 UHMK1 TRAT1 NDUFS8 L3MBTL4 PIK3CD ZNF354A TRAF5 UCN GPR12 MAP3K20 JTB SMG6 NEUROG1 NAPSA TLR2 HPN MTX2 PSMC4 TXNDC5 MMP12

Column: 41598_2018_25357_MOESM4_ESM.xlsx-Pathway_database-Unnamed_633
Caption: we queried the induced DE genes in the MSigDB database32. Nine of the top 1**5**  Supplementary table 5
Genes (42): STAT3 MMP13 ITGB1 PSMC5 ADGRA1 SMG7 UBP1 NECAB3 LAMB1 SLC37A4 NTNG2 UTP11 NME2 OR8U8 ITGB8 TLR3 SP4 GPR20 KCNA1 ZNF367 NUP98 ELOC ZNF157 PIK3R1 OPCML TRERF1 YWHAH NEUROG3 MYH7 UHRF2 EDF1 MDM2 ZNF45 HPS1 SLC17A7 MYBBP1A TRAF6 OR5J2 KAT2A PLCE1 NLRP3 FFAR1

Column: 41598_2018_25357_MOESM4_ESM.xlsx-Pathway_database-Unnamed_634
Caption: we queried the induced DE genes in the MSigDB database32. Nine of the top 1**5**  Supplementary table 5
Genes (43): LAMP1 GPR21 OR5K1 TRAF7 MECP2 ELOB TRIM13 NME2 OR8U9 PLG PIK3R2 OPN1LW ZNF174 KAT2B NTRK1 ADGRA2 NMUR2 ULK1 MMP14 EEA1 STK36 NF1 UHMK1 ITPR1 MYH9 FFAR2 VIP MYCN NEDD8 SPI1 PSMC6 HRAS SLC18A1 ZNF396 NCK1 KCNA2 YY1 ITGB1BP1 SLC38A3 NUTF2 ZNF593 TLR4 SMNDC1

Column: 41598_2018_25357_MOESM4_ESM.xlsx-Pathway_database-Unnamed_635
Caption: we queried the induced DE genes in the MSigDB database32. Nine of the top 1**5**  Supplementary table 5
Genes (43): TRIM28 SPIB PSMD1 OPN1MW MYH10 ZBTB16 KCNA3 IZUMO1 NF2 MYL3 OR9A2 SLC39A1 ZNF45 FFAR3 USP25 HRH1 MED1 TRAT1 NEK11 GPR22 NTRK2 UIMC1 ADGRA3 OR5K2 ZNF177 NXF3 ITM2C MMP15 NNAT PLOD1 ZNF74 NME4 PIK3R3 LANCL1 VIPR1 SNAI2 ELOA TLR6 SLC18A2 EEF1A1 NCK2 KAT5 STUB1

Column: 41598_2018_25357_MOESM4_ESM.xlsx-Pathway_database-Unnamed_636
Caption: we queried the induced DE genes in the MSigDB database32. Nine of the top 1**5**  Supplementary table 5
Genes (43): JAG2 TRIM38 OR9A4 SPN ZNF76 PSMD10 MED11 TLR7 MMP2 OR5L1 OPN1SW PLP1 SLC18A3 SUB1 ZBTB32 TREM1 VWC2 MYH6 MYL4 NEK4 SLC39A2 KCNA4 KAT6A NCSTN ZNF189 UMOD LAPTM5 FGFR1 NFAM1 ITPR2 NTRK3 EEF1D ELOA2 HRH2 NME5 NXT1 ZNF593 USP33 GPR25 PIK3R4 NOG SNAPC2 ADGRG6

Column: 41598_2018_25357_MOESM4_ESM.xlsx-Pathway_database-Unnamed_637
Caption: we queried the induced DE genes in the MSigDB database32. Nine of the top 1**5**  Supplementary table 5
Genes (43): MYL5 NMI USH2A ITPR3 ZNHIT3 GPR27 ADGRG7 ZNF202 TRIAP1 HRH3 SUDS3 ZNF74 SLC3A1 LAT PSMD11 MED12 SLC19A1 PML OPN3 MYH7 FGFR3 JTB MMP20 KAT6B KCNA5 NEK6 TLR8 OR9G1 TRIP6 NOTCH1 PIN1 ZBTB38 EEF1E1 OR5L2 NFE2 SNAPC3 OSMR NTSR1 NDST1 WASF2 TCERG1 USP7 SQSTM1

Column: 41598_2018_25357_MOESM4_ESM.xlsx-Pathway_database-Unnamed_638
Caption: we queried the induced DE genes in the MSigDB database32. Nine of the top 1**5**  Supplementary table 5
Genes (42): KCNA1 EEF2K TRIM13 SNAPC4 PMP22 SUFU KCNA6 TLR9 ZEB1 OPRD1 NDUFA13 FGFR4 HS3ST3B1 NOD2 MYH9 OR9G4 OSTC ZBTB18 SRCAP PJA1 UTP20 TSC1 ADGRD1 SLC3A2 BEX3 NTSR2 MED13 UST PSMD12 ZNF76 XCR1 LAT2 KAT7 MYL6 NOTCH2 GPR3 OR5M3 SLC1A1 MMP23B KARS1 NF2 TCF12

Column: 41598_2018_25357_MOESM4_ESM.xlsx-Pathway_database-Unnamed_639
Caption: we queried the induced DE genes in the MSigDB database32. Nine of the top 1**5**  Supplementary table 5
Genes (42): NOL3 TCF15 SLC1A2 GPR31 SLC40A1 KATNB1 KCNA2 PAFAH1B1 ZNHIT3 VCPIP1 LAX1 TSHR TRIM38 NHEJ1 SNAPC5 MED14 NFS1 TMED4 NUMB ZFHX3 MYL3 EFS NOTCH3 NDUFS4 GPR137B XPR1 PSMD13 KCNB2 ZNF24 MYL6B MMP24 PNMA1 OPRK1 PJA2 OR9G9 VCL SREBF1 HS6ST1 KAT8 OR5M8 SUMO1 FIS1

Column: 41598_2018_25357_MOESM4_ESM.xlsx-Pathway_database-Unnamed_640
Caption: we queried the induced DE genes in the MSigDB database32. Nine of the top 1**5**  Supplementary table 5
Genes (41): ZBTB14 OR9I1 SLC43A1 TSPAN31 MYL9 PCGF6 OPRL1 OR5M9 TRIP6 NOTCH4 MYL4 LAYN KCNC1 NOL8 OLR1 KCNA3 GPR143 EGFR MED16 SNF8 SLC1A3 GPR32 PSMD14 VHL ZNF254 TCF19 TMEM101 NDUFS5 KCNIP3 HSD17B10 KCNA5 NFYC PLCG1 NHLH1 POSTN VDR FLOT1 SREBF2 SUPT3H MMP3 ZFYVE9
